Source: Rummagene, which extracts columns of genes from supplementary tables. Genes are given as human symbols even where the study used another organism, and not in the table's order.

Genes (88): NUDT13, SNAI2, COL3A1, KRT14, GSK3B, KRT7, TCF4, TMEFF1, TGFB3, B2M, GAPDH, COL5A2, TFPI2, ITGB1, SNAI3, RAC1, CALD1, MST1R, WNT5B, EGFR, SERPINE1, SNAI1, HPRT1, CDH1, NODAL, FOXC2, ZEB1, SMAD2, KRT19, WNT5A, VCAN, F11R, TMEM132A, TCF3, NOTCH1, IL1RN, MSN, AKT1, FZD7, TGFB1, GSC, STAT3, FN1, FGFBP1, MAP1B, MMP3, ZEB2, CTNNB1, MITF, CAV2, ILK, WNT11, SPP1, CAMK2N1, TIMP1, JAG1, ACTB, TSPAN13, RGS2, RPL13A, SOX10, ITGA5, ITGAV, AHNAK, TGFB2, PDGFRB, CDH2, STEAP1, SPARC, OCLN, PTP4A1, ERBB3, DSP, BMP1, DSC2, BMP7, ESR1, VIM, COL1A2, IGFBP4, TWIST1, MMP2, VPS13A, MMP9, PTK2, PLEK2, GNG11, DESI1
Column: oncotarget-07-33316-s003.xlsx-Foglio1-Unnamed_3
Caption: ALK TKIs (TAE-684 and crizotinib) or where EML4-ALK was knocked-down by a specific shRNA (**Supplementary Table 2**)

Genes (659): BMF, VSIG10, H2BC21, MBNL2, SPIRE1, FRMD6, AP5Z1, CLN3, CD55, TMBIM4, AP5B1, COXFA4, PHLDA3, CELSR2, PFKFB2, ADRB2, TP53INP1, PDGFD, MAPK1, CCDC186, PTPRK, REV3L, LUZP1, RELL1, TJP1, GABRE, LRATD2, CDC42EP3, ALS2CL, HIBADH, PDXK, GABARAPL1, BFSP1, ST7, RPS27L, CYTH3, ELFN2, ARHGEF17, SMARCA2, UBL3, UNC13B, SNX8, PHYH, STAM, ITGB5, UBLCP1, ABI3BP, C1orf226, TSPAN8, CLDN1, VWA7, TMPRSS2, USP20, ANKRD1, MAP2, KIFC3, TMEM156, EZH1, HERC6, PCDH20, GBP1, SNX18, BMP1, PARD3B, PLXNA2, BBC3, LHFPL2, MEF2D, TIMP2, CLTA, FHIP2A, DAPK1, HIP1R, VAV3, TIPARP, PTPN21, FOLR1, IGFBP2, CYTIP, HDHD3, LMO4, HSD17B6, PPP3R1, LMO7, CDR2, PARP14, MTERF4, BMP2, RASSF3, PMP22, PLPP3, ASAH1, IFIT2, MIMS2, TCP11L2, ANKRD13A, PSEN2, GAB2, EMB, GARRE1, RAPH1, HBEGF, MYOZ1, GULP1, STARD9, SLC4A5, RGL3, HACD1, FJX1, SORT1, OSBPL1A, ENTREP1, KRT4, IGSF3, CLIC2, EZR, ZNF185, ESYT3, BAG1, MTHFR, PALS1, MYO6, ITPK1, INPP4A, ID1, CERS4, RUSC2, CEACAM6, CCN1, FZD5, SLC7A6, RNF13, CSNK1D, SLC4A4, CRY2, RAPGEF1, SELENBP1, CAMKK1, TPRA1, PIK3IP1, DUSP1, SLC35D2, CHCHD10, IFT80, ABCG1, STARD7, PLS3, SOD3, REEP5, POF1B, PTPN1, COL17A1, SECTM1, KIAA0319, TOB1, HEG1, ZDHHC23, ATOH8, SMAD6, ASCC3, ATP6V0E1, REEP6, SPTLC2, EDNRA, CAV2, GNAQ, HPSE, NALCN, NDRG3, PAWR, CYBRD1, PEAK1, ST3GAL5, ATP8B1, RAB11FIP1, HTT, NAPA, SLC16A9, INPP5K, ZNF862, ADD3, CYB5A, XAGE1B, ELF1, PTPRG, ID2, APBB2, EPS15, GPX4, TGFB2, LURAP1L, CLIC3, FAXC, CGNL1, ZBTB5, BCR, NATD1, MYL9, SLC16A4, CNNM3, BOK, LRIG3, CDH1, ARHGEF37, ADCY9, CD24, FUCA1, RASSF10, NNT, ST6GALNAC2, CLIC5, PALLD, PRKCZ, RNPEPL1, TP53I3, NCOA3, PLSCR4, ZNF641, CTSS, COL4A3, HABP4, GRN, MYO1C, CPLANE1, SPEN, SKIL, UCP2, TACC2, ZDHHC7, FAP, ALDH6A1, TBC1D2B, PACSIN2, PMEPA1, RAB11FIP4, RDX, LONRF2, CREBRF, ANKRD29, DDAH1, SMAD9, CLIP2, CLMP, STAT2, MYLK, LGALS3, CEACAM5, BAHD1, GLS, FHOD1, CABLES1, FBP1, DAPK2, IGFN1, RPS6KA2, ZFP36L1, INPP5B, TNRC6C, MLPH, GPR176, ZNFX1, CYP1B1, ARRB1, MCU, RCAN1, SLC15A2, CUX1, CCDC9B, CC2D1B, SYK, ZNF319, SLC29A3, IVD, ROGDI, NCR3LG1, WWC1, IL18, LITAF, DUSP14, ARHGAP31, ZSWIM4, ITPRIP, WHAMM, TTC39A, PODXL, ANKRD33B, AJUBA, KLF2, SLC9A4, PIK3R1, SLC4A7, PGAP3, LIMD1, TINAGL1, HNMT, DNAJB4, LAMA3, FMNL2, TXNDC11, NFE2L3, GSTK1, SCN9A, CYP4V2, KLHL22, FSTL4, MUC20, MYO5C, ALDH1B1, C1orf21, HOPX, ORAI1, COBL, COL12A1, PRKAB1, SPIRE2, PPP2R5A, ARRDC2, TLE4, ARHGEF11, MARVELD1, TRANK1, CHKA, CD59, BACH1, KIF7, FHDC1, ANK3, PPARGC1A, CHIA, SH3RF1, TNFRSF12A, SLC25A44, RHOB, HYCC1, AKAP12, GUCY1B1, EDIL3, TMEM213, TJP2, FOXA1, NMNAT2, RENBP, NCOA2, CORO1B, AQP4, ATP9A, ERBIN, EVC, EGR1, SGMS1, ALDH3B1, PINK1, NABP1, TP53INP2, UTRN, CCDC97, TSPAN17, FYCO1, ABHD2, PPM1K, MYLIP, DTX4, HSPG2, BMAL1, FAM111A, PPP1R3B, PRR16, SLC16A5, IGFBP5, KIF1C, RAP1GAP, MPC1, ANO9, MEGF9, MMP24, ZNF704, MERTK, CLSTN2, HECW2, JADE2, MITF, SLC37A1, MCOLN3, EFHD1, TFAP2A, HERC1, GALNT10, ARHGAP12, TLE1, ARHGEF26, SAMD4A, TNK2, EPG5, TCTA, HEATR5A, STX7, CEP170B, PXDC1, COL4A4, PDE1C, ERP29, CYP4B1, ZMAT3, IL6R, JDP2, BMPR2, LIMCH1, NEDD4L, TMEM127, RMND1, SLCO4C1, TPPP3, SPAG9, TRAF2, GPRC5A, DOCK5, DEPTOR, KLHL5, MYO1D, ZBTB7C, PLCE1, DENND3, ADCY7, HS1BP3, HAVCR1, AVPI1, PPP1R13B, LCP1, SLC39A13, COL11A1, LIPH, HDAC5, KIZ, SSH3, SMPD1, UST, ITPRID2, SPR, NOD1, SHROOM3, PLD1, HDAC9, NANOS1, FAM13B, MMP15, ARID1B, CSAD, KLHDC2, CARD16, DAB2, ALPP, CXCL16, SYDE2, GLI2, ABTB2, FAT3, HPGD, DSTN, PDE7A, JUN, ACSS1, PSD4, MATN2, EXT1, CTSH, GPNMB, TBC1D9, EXPH5, ACACB, FAM177A1, ALDH2, PIGZ, SMAD7, SLC40A1, CPEB2, TAX1BP1, CACFD1, MGLL, TBX3, MICAL1, ANXA3, VPS13D, LRP3, CFL2, GPD1L, ERBB3, NBPF15, FAXDC2, LYPD1, WASHC2A, NALF1, RHOBTB3, FOXO1, FCGR2A, ERBB2, DDIT4L, PTGES, SLC39A10, DGLUCY, C16orf89, TMEM125, WNK1, TANGO2, NADK, CDON, KRAS, SPOCK3, SPTBN1, ABCB8, KIAA0513, PLS1, OGFOD1, LAMC2, TPP1, KRT80, C1orf116, DAPK3, HOXA13, AMOTL2, PI4K2A, PASK, SLC36A1, PIK3R3, CCN2, DAAM2, IFIT3, EXD3, DDX60L, ZCCHC14, KLHL21, TPRG1L, PLAAT4, NR1D2, KIAA1217, SYNPO, CARMIL1, NUPR1, PEPD, BAG2, IDO1, PPP2R5E, ROR1, DOCK3, PRMT2IP, CAP2, AMOTL1, BDH1, PER3, COMMD7, EML1, DLL1, MAPKAPK2, ZFYVE26, MEGF6, LARP4B, GAS6, NR4A1, SUSD6, LRRC20, SLC66A3, GCNT1, ALDH5A1, ZC3H12C, CYTH1, ELF3, IPO5, LGR4, CCND1, CLN5, SASH1, VWA2, CRIP2, BAMBI, GORASP1, PMS2, MTURN, KCNQ1, ABAT, ABLIM1, AKAP1, TMEM120B, GSR, TMCO4, MAP3K14, CCDC85A, LPGAT1, MXD4, FEM1C, PNPLA7, AFDN, SERINC2, TMEM9B, NRP2, CYP2U1, GPX3, RETREG1, SH2D4A, ITGBL1, ALDH1A3, WWC2, DHRS7, ING5, MRAS, ATP6V0D1, SOBP, DAAM1, LACTB, SCARA3, SUOX, SH3RF2, KCNS3, TANC1, LIMA1, STK38, TSPAN11, NBEAL2, ACAT1, OCLN, PODN, ATP8A1, KRT7, MCUR1, RIN2, PRICKLE1, MAPK8IP3, PEA15, CNST, FABP3, WFS1, SH3D19, KLF13, HLA-DMB, DGCR2, TPM1, SLC35F5, APOE, EPB41L4A, FAM169A, SAP30L, TRPM4, ID3, AMDHD2, TACSTD2, GPR39, MID1, NEDD9, PLEKHS1, PATJ, SVIL, SYNE1, PLEKHA7, COMMD2, CLCN7, LATS2, TMEM131L, GDPD5, KLF6, CCDC170, FSD2
Column: oncotarget-07-33316-s002.xlsx-ALK_downregulated_genes-gene
Caption: up-regulated genes and 678 genes whose expression increased (ALK down-regulated genes) upon ALK inhibition (**Supplementary Table 1**)

Genes (872): RASD1, SPRY1, HLA-DRA, RACGAP1, GLDN, STRA6, AMPH, SPDEF, PALM3, RHOV, PFKP, RUNX2, THPO, C11orf86, KIF4A, DENND1A, CNTNAP1, KBTBD11, ANGPT1, CHSY1, LRG1, MMP25, SFMBT2, SHISA2, HLA-DRB1, SCN1A, ADAM19, GALNT9, H2AX, SLFN11, IL1RAP, IER3, IFFO2, SERPINB3, SOD2, IL1R1, KRT16, ETV4, ARHGAP22, HLA-DOA, LBR, DEPDC1B, MMP1, LAMB1, BCL6, DRAM1, PDK1, MSRB1, SRPX2, CCNJL, GRPEL1, WDR54, KIF14, PLXNB3, PIMREG, RIN1, CNKSR3, HS6ST2, PGF, S1PR1, SLC43A3, AMPD3, VEGFA, UHRF1, TOP2A, CPOX, CIITA, BUB1, TROAP, MIDN, S100A2, MYBL2, KIF18B, MEX3A, HDAC1, TMEM74B, BID, DPY19L1, TMEM62, GALNT14, PRTN3, IGDCC4, MYO3B, SPAG4, KLRC2, SERPINE1, MXI1, SH3KBP1, S100A4, SH3BP2, CCNB1, FHL1, PCSK5, CDC42EP1, PDGFRL, CAMK2N1, ZMYND8, GPCPD1, KCTD3, COL27A1, CNIH3, KCNQ3, KIFC1, ID4, COLGALT2, SLC16A1, RARA, ADM, SNX21, CCNF, PRKAA2, CDCP1, AURKA, GPT2, PLPPR3, LMAN1, TNFAIP3, SLITRK5, ITGA6, LMNB1, NCAPG, PPP1R14B, CKAP2L, SERPINB8, CFAP96, UMODL1, WFDC10B, C9orf152, NDE1, MARCKSL1, SLC2A1, TMEM150C, PHGDH, PLIN2, IQGAP2, LHX1, NID1, EFHD2, PCSK6, PRKCA, CCDC71L, LOXL2, PSAT1, DNER, KIF18A, CXCL14, SLC29A4, GFAP, PLEKHG2, C2orf72, ANKRD22, ASS1, ASPM, SMTN, SLITRK6, SP5, PXDN, CHST15, GOT1, IL17RD, CSF1, RRM2, PRC1, CKS2, EFEMP2, ZFYVE19, HDAC4, EGFR, GBE1, PTX3, SEMA3C, ST8SIA4, NCKIPSD, PGM1, CLNS1A, IER5, C2CD4A, SLC25A37, NR2F6, APLN, ERN1, ADM2, ANP32E, SLC2A12, ARHGEF38, SULF1, KIF15, KNL1, YEATS2, S100P, CDCA8, TNFRSF10B, EPHA2, AK4, CFAP251, S100A16, PTPRF, ACOX2, RUMY4, SLC6A14, NLGN2, PTTG1, PLA2G4D, MPI, ALDOC, PIM2, IFITM2, SLC7A5, MICAL2, MORC4, LYN, HMGB2, B4GALT5, COL13A1, BCL3, RAB37, ITGA3, CPE, NCAPH, DYNC2I1, PNP, RNF24, TPX2, COL6A3, NIM1K, DEGS1, FOXS1, TBL1XR1, SLC22A31, MCTP1, FOSL1, APBA2, NHERF1, TMEM67, SERPINE2, DMBT1, HTRA3, ANPEP, RASSF8, SHC1, ENO2, STEAP2, KNSTRN, F13A1, ZNF395, CYP39A1, TNFRSF10C, NUP210, RAB3D, GLB1L3, FAH, SGO2, SDK1, MT1X, SIPA1, PPP1R14D, CIC, CP, RAB40C, LGR6, VCAN, NUSAP1, LZTS1, PBK, EML4, PLOD1, IFI44, SEMA4B, HMOX1, MKX, TNFRSF1A, KIF21B, CARD19, SACK1D, PHLDA1, TEAD2, SAA1, PLXND1, FOXM1, FKBP10, HES2, SNCG, SFN, TOX2, ANLN, MOB3A, KCTD6, C3, ITGB4, MFSD2A, ETV1, SH2D1B, LNPK, MNMIP1, PLAU, NPTXR, PPP1R16A, GRIN2A, LIF, CLEC2B, CXCL1, CLDN4, GAS1, NFE2, P4HA1, MYO1F, LRRN1, OSMR, ALK, HSP90B1, PDXP, DEPDC1, PHLDA2, CCDC68, BNC2, NCAPD3, POFUT4, PFKFB4, SERPINA1, INCENP, GRB10, PTAFR, C17orf58, GGT5, TM4SF18, SHCBP1, GNG4, IL6, EPHB4, KCNN4, ADAM8, SELPLG, IRS1, PLEKHA2, SLC45A3, CDCA5, AIM2, C11orf96, CHRD, ITGAX, IRX3, SNTB1, RUMY1, MYBPC2, DNTTIP1, TFRC, TK1, EGLN1, PIK3AP1, PLXNB1, LAMB3, SULF2, WNT7B, FAM20A, PHC2, PTGFR, CADM1, PAICS, SLC2A14, CDK1, FAM107B, PCLAF, KCNQ5, GGH, MYBPH, NLRC5, SEMA5A, TTK, DCBLD2, DDX41, TM4SF1, HTR3A, KIF11, EMP1, DGKG, MAPK13, ST3GAL2, KIF2C, COLEC12, NRN1, ALDH1L2, JPT1, FGG, CHST6, KRT19, UBE2O, LRP5, GALNT6, PMAIP1, EDARADD, PLAUR, CYP2C9, GDF15, SLC14A1, SBNO2, SMOX, STRIP2, EVL, RUMY2, PCDH1, ERRFI1, CD68, LCN2, BMERB1, PKIA, SERPINF1, IGSF9, HPCAL1, HKDC1, MAP2K1, ANGPTL4, BIRC5, NCAPD2, CST1, CDK2, MKI67, PPFIA3, STX1A, MAD2L1, CFB, PRR15, JAK2, SEMA3A, TRMT6, UCK2, CXCL2, PGAM1, PPIF, IGFBP3, LBP, CTSC, PDIA4, CCNG2, MYBL1, VDAC1, ITGB3, LHX9, SLC45A1, GRK2, STS, FHL2, DRGX, CEP55, CDC25B, KCNMB4, NT5E, MTSS2, EIF4EBP1, TRIB2, MCTP2, PTPRU, NUF2, TRNP1, PLOD2, PDLIM4, PADI3, RBPJ, PRDX2, CEMIP2, THEMIS2, CA12, ERMP1, SACK1A, SPTLC3, DNAAF19, SEMA4D, PLXNA1, ARL4C, MYH15, CDKN2D, SERPINB1, HGD, SEC61G, SPRED2, E2F8, CPD, TIPE1, HAS2, NOL3, SLPI, SPRY4, ADGRF1, CIT, ABHD17C, ENDOD1, EDEM3, CEBPB, MRGBP, MAP3K5, ISM1, PDP1, CKS1B, PRR11, EHF, TENM4, CLMN, CD99L2, LGMN, LIPG, ARRDC4, PLAT, EFNB2, FRZB, PDIA6, GNG2, CCNG1, G0S2, ARHGEF6, MMP13, LONP1, KRT15, PAPPA, F2RL3, CDC42EP2, SPAG5, TANC2, ARHGAP11A, GYS1, ADAM12, FAM162A, PGK1, MZT1, NDC80, CDC20, CDC25C, FBLN1, TNFRSF21, PDK3, DUSP4, TNFAIP8, HHIP, KLHL29, TNC, B4GALNT4, JAG1, IPCEF1, ADD2, UGCG, TRIM47, ZNF467, CENPI, CD320, ITGA4, HJURP, GPC4, SPINT1, HLA-DPA1, UCN2, DPYD, LRP1, KCNMA1, ST3GAL1, NARF, PTP4A1, SNAPC1, DENND2A, CLEC7A, DLGAP5, EFNA3, DPCD, PPFIA4, TBXAS1, CDH11, LOXL1, HRNR, CXCL5, RAB27B, ITPKA, SAMD14, DHRS13, ESPL1, BNIP3L, SPP1, SNTB2, HMMR, MGAT5, TCF4, SHOC1, IFITM1, KIF20B, EVA1A, GLIS3, ZNF292, INAVA, SOX7, DYRK2, QSOX1, PPIB, STC1, KRT6A, ALDOA, ADAMTS14, TAGLN2, COL7A1, TLE3, MAP7D2, CHI3L1, C2, EGLN3, PECAM1, JAKMIP3, SLC16A14, UNC5CL, INTS13, MALL, CTXN1, TIMP3, TXNDC17, SFXN1, MAN1A1, GTSE1, VWA1, PTGR1, RORA, PADI2, EPAS1, B4GALNT3, APOH, HCAR2, S100A10, YBX3, ENTREP3, FBXL4, HMGB3, PYGL, SLC15A4, ICAM1, PAPPA2, AGT, MINDY1, DARS1, C1S, HK2, AKR1B10, S100A9, AXIN2, DENND2B, FABP6, HILPDA, HLA-DQA1, MAMDC2, NOTCH1, BMP4, TCIM, TIAM1, NOMO2, NMB, SLC7A1, SGPP2, UPP1, GDF5, PID1, ARSJ, C6orf141, CCDC80, NEURL1B, TMEM145, ELOVL6, MSMO1, TNFRSF10D, SLC4A8, BNIP3, ADORA2B, RCOR2, COL8A1, MT2A, LINGO3, EPHB3, UBALD2, ROS1, CDKN3, CXCL8, STMN3, NOMO3, DPYSL3, FOXQ1, AKR1B1, WFDC3, STMN1, RGS2, GPI, HS3ST1, PFKL, STEAP1, TMEM200A, MAFB, MTHFD2, B3GNT4, FBL, AQP3, IL4R, PFKFB3, MANF, ING1, TMTC2, FGL1, FADS2, RALGAPA2, TLE6, FLG, SERPINA3, IGFBP1, LAPTM5, NOMO1, LOX, LIFR, MTMR11, PRDX4, ABTB3, ADORA1, KCNK5, ETV6, SLC35F3, FOXA2, TOP1, MYRF, NCOA7, CENPF, ISM2, TGM2, SLCO4A1, SIPA1L2, TFR2, LPXN, PLK4, TUBB3, AOAH, H2AZ1, TGFA, PIAS2, MDFIC, MMD, GSTM3, BDKRB2, INSIG2, CHEK2, ERO1A, FGFBP1, DIPK2A, MXRA5, CCNB2, GCHFR, APLP1, CHRNA9, TMTC1, CRABP2, PANX1, CSRP2, ITGA5, SLC16A2, IL1B, C1R, ARLN, E2F7, PLA2G3, RAB27A, RASSF2, NDRG1, NAMPT, MTRR, CEMIP, DOC2B, FAM234B, NOTCH3, FAM20C, ENG, CCSAP, MYO1G, CASP8, HSPA13, MARCKS, CA9, LGALS1, MIF, IPMK, SLC16A3, SERPINB9, SHISAL1, NKD1, PLPPR2, ETV5, ACP3, WARS1, SAT1, TCAF2, TMEM45A, TRIB3, SLC26A9, MAST1, SLIT2, UBE2S, AGR2, MLLT11, TYMS, CDCA2, CDCA3, NEK2, FZD1, RGS17, MYEOV, BMP5, CFI, THBD, P2RY6, EPOP, C4BPA, SHF, THBS2, CYP4X1, IFITM3, ACSL4, DRC10, EMC1, CEP250, POLR2H, CTHRC1, NNMT, IPO4, TPI1, ZFYVE28, RIMKLA, SYNJ2, KIF20A, S100A3, IFI44L, PAEP, CENPE, IER5L, AGPAT5, TACC3, CEBPD, ITGA2, WFDC2, TSPAN1, IL7R, PADI1, DUSP6, MYL6B, SERPINB6, SLC2A3, PODNL1, FAM216A, PLK1, NUDT4, KPNA2, RET, FGF11, SAP30, APCDD1L, LDHA, CXCR4, CLDN2, HYOU1, ZDHHC9, TMEM163, ECT2, SLC6A8, CCL2, GAS7, FAT1, NHS, KDM4B, SCARB1, IL10, NAPSA, SAPCD2, SLC7A11, SEMA6B, ZC3H12A, MUC5B, SOCS3, VKORC1
Column: oncotarget-07-33316-s002.xlsx-ALK_upregulated_genes-gene
Caption: up-regulated genes and 678 genes whose expression increased (ALK down-regulated genes) upon ALK inhibition (**Supplementary Table 1**)

Paper: PMC5078097
